Source: Rummagene, which extracts columns of genes from supplementary tables. Genes are given as human symbols even where the study used another organism, and not in the table's order.

Genes (8): GNPTAB, GPI, H6PD, HSPA1A, MDH2, MMP12, MPI, NDUFAB1
Column: 42003_2025_8331_MOESM2_ESM.xlsx-MLST-Gene; 42003_2025_8331_MOESM6_ESM.xlsx-MLST-Gene

Paper: PMC12167367
